Gene lists read by software from the paper's tables and supplementary files (Rummagene). Names were converted to human gene symbols, whatever the organism studied; row order is not kept.

Genes (849): A2M ABCB6 ABHD14A ABI3BP ACOT8 ACTB ACTN1 ACTR2 ACTR3 ACVRL1 ADAM19 ADAM33 ADAMTS1 ADAMTS12 ADAMTS15 ADAMTS2 ADAMTS4 ADAMTS9 ADAMTSL2 ADCY3 ADCY4 ADCY5 ADGRA2 ADGRF5 ADGRL4 ADRA2A ADTRP AEBP1 AFAP1 AFAP1L1 AFAP1L2 AHNAK AKAP13 AKT1S1 ALDH1A3 ALG6 ALKBH4 AMT ANGPTL2 ANK3 ANKRD50 ANTXR1 ANXA11 AP1S1 APLNR APTX ARAP3 ARF6 ARHGAP18 ARHGAP23 ARHGAP31 ARHGEF15 ARHGEF17 ARHGEF25 ARHGEF3 ARL15 ARL6IP5 ARMCX1 ARMCX2 ARRDC2 ASPN ATAD3A ATF7IP2 ATP8B1 ATPAF2 AURKAIP1 AXL B3GAT3 B3GNT2 B4GALT1 B4GALT5 BAG3 BAZ1A BCL2 BCL6B BET1 BICD2 BLOC1S1 BMP5 BMPR2 BOLA1 BST1 BTBD10 C11orf96 C11orf98 C16orf89 C1orf159 C1orf198 C5orf46 C7 CAB39 CAB39L CALCRL CALD1 CALHM2 CALM1 CALY CAMK1G CAMTA1 CASQ2 CAVIN1 CCDC102A CCDC106 CCDC3 CCDC51 CCDC61 CCDC74A CCDC8 CCDC80 CCL11 CCM2L CCN2 CCN5 CD200 CD248 CD34 CD59 CD93 CDC42EP3 CDC42EP5 CDH11 CDH13 CDH19 CDH5 CDK17 CDK5 CDR2L CDV3 CECR2 CEMIP CENPS CERCAM CETN3 CHAC2 CHCHD4 CHD3 CHSY1 CIAO3 CILP CILP2 CISD3 CLDN5 CLEC11A CLEC14A CLEC3B CLIP3 CMC1 CMTM3 CNRIP1 COA8 COASY COL10A1 COL11A1 COL12A1 COL14A1 COL15A1 COL16A1 COL1A1 COL1A2 COL3A1 COL4A1 COL4A2 COL4A4 COL5A1 COL5A2 COL6A1 COL6A2 COL6A3 COL8A1 COL8A2 COMMD3 COMP COQ5 COX7A1 CPEB1 CPNE2 CPT1C CPXM1 CPXM2 CRIP2 CRISPLD1 CRISPLD2 CSGALNACT1 CSGALNACT2 CSPG4 CST2 CSTF1 CTBP2 CTTNBP2NL CYB561A3 CYBRD1 CYFIP1 CYP1B1 CYTH3 CYYR1 DACT1 DBN1 DCAKD DCHS1 DCLK1 DCLK2 DDX21 DDX3X DDX51 DEPP1 DHRS4L2 DIPK2B DNAAF9 DOCK1 DOCK6 DOCK9 DOK5 DPM3 DPT DPY30 DPYSL3 DYNC1I2 DZIP1 EBP ECSCR EDIL3 EDNRA EEFSEC EEIG2 EFEMP1 EFEMP2 EFNB1 EFNB2 EFS EGFL7 EGFLAM EGR2 EHD2 EHD3 EHD4 EIF2B4 EIF2B5 ELAC1 ELAPOR2 ELK3 ELP6 EMC8 EMCN EMILIN1 EMP1 ENC1 ENDOD1 ENG ENTPD1 EOGT EPAS1 EPB41L2 EPHA3 ERCC2 ERG ERICH5 ESAM ESS2 ETS1 F2R F2RL1 F3 F8A1 FAP FAR2 FASTK FBLIM1 FBLN2 FBLN5 FBN1 FBXO42 FBXO44 FCHSD2 FEZ2 FGD5 FHOD1 FIBIN FILIP1L FJX1 FKBP9 FLT1 FLT4 FMC1 FMNL3 FMOD FN1 FNDC1 FOXC2 FOXF1 FOXF2 FOXL1 FOXS1 FPR3 FRZB FSCN1 FSTL1 FSTL3 FUT6 FUT8 FXYD6 FZD1 FZD2 GABBR1 GABRP GAL GALNT17 GAS1 GASK1B GCHFR GEM GEMIN6 GFPT2 GGT5 GIMAP8 GIPC3 GJA1 GJA4 GJA5 GLI1 GLI2 GLT8D2 GNA13 GNB4 GNG11 GOLPH3 GPATCH3 GPBAR1 GPR4 GPRC5C GRK5 GSTK1 GSTP1 GUCY1A1 GUCY1B1 HDAC8 HDLBP HECW2 HEG1 HEMK1 HEPH HEYL HIC1 HINT3 HIPK3 HIVEP2 HK1 HNF4A HOXB2 HOXB5 HOXB6 HRCT1 HSPA12B HSPA2 HSPA8 HSPB2 HSPB6 HSPB7 HSPG2 HTRA3 HYAL2 HYI ICAM1 ID3 ID4 IER3 IFNAR1 IFT25 IGFBP5 IGFBP6 IGFBP7 IGFN1 IL33 IL34 IL3RA IL4R IMMP1L INO80B IPO13 IQGAP1 IRAG1 IRF2BPL ISLR ITGBL1 ITM2C ITPKB IZUMO4 JAK1 JAM2 JAM3 JPH2 KANK3 KBTBD2 KCNE4 KCNF1 KCNS3 KCTD10 KCTD12 KDM6B KDR KIF17 KIF26A KIF3C KIFBP KIRREL1 KLF15 KLF2 KLF7 KRT18 KRT23 LAMA2 LAMA4 LAMB1 LAMC3 LBH LDB2 LDLRAD3 LEFTY2 LHFPL6 LIMA1 LIMCH1 LIN37 LIN52 LIN7B LMBRD1 LMCD1 LMO2 LMOD1 LOXL1 LOXL2 LPAR1 LRG1 LRIF1 LRP10 LRRC17 LRRC32 LRRC39 LRTOMT LSM5 LTBP1 LTBP2 LTBP3 LTBP4 LUC7L2 LUM LUZP1 LXN LY6E LZTS1 MACF1 MAGIX MAMDC2 MAP1A MAP1B MAP4 MAP4K5 MAPK8IP1 MARCKS MARVELD1 MATN3 MBLAC1 MBNL1 MCAM MCL1 MECOM MEF2A MEF2C MEGF6 MEIS3 MFAP2 MFAP4 MFGE8 MGP MIDEAS MIGA2 MMP14 MMP19 MMP2 MMP28 MMRN2 MN1 MOB1A MORF4L1 MORN2 MOXD1 MPRIP MRPS11 MRPS15 MRTFA MSN MSR1 MSRB3 MTFMT MTFR1L MTX1 MXRA5 MXRA8 MYADM MYCT1 MYH10 MYH11 MYH9 MYL9 MYLIP MYO6 MYOF NAA60 NAIF1 NCEH1 NDUFA2 NDUFA5 NDUFAF7 NDUFB6 NDUFS5 NEXN NFATC1 NFKB1 NFS1 NFYC NGFR NIBAN1 NIBAN2 NID2 NOS3 NOTCH3 NOTCH4 NOX1 NPDC1 NPRL2 NR2F2 NRIP2 NRP1 NRP2 NT5C3B NTM NTRK2 NUDT11 NUMBL NXPH3 OGN OLFM1 OLFML2A OLFML2B OSBPL8 OSMR P3H3 PACS1 PAK2 PAK5 PALD1 PALLD PAM PAN2 PARS2 PARVA PCBP3 PCDH12 PCDHGC3 PCGF1 PDE1A PDE4D PDE5A PDE6B PDGFB PDLIM3 PDLIM4 PDLIM7 PDPN PDZD4 PDZRN3 PEAR1 PECAM1 PERP PEX10 PFKM PGF PGM2L1 PHLDB1 PIK3AP1 PIK3C2A PIK3IP1 PIN4 PIP4K2A PKD2 PLA2G4A PLA2G5 PLAC9 PLAGL1 PLAT PLAU PLBD2 PLEKHG1 PLEKHG5 PLEKHO2 PLN PLPP4 PLVAP PLXDC1 PLXDC2 PLXND1 PMAIP1 PMF1-BGLAP PMP22 PNMA2 PODN PODXL POFUT4 POLR2A POMT1 PPOX PPP1CB PPP1R12B PPP1R14A PPP1R3E PPP1R9B PPRC1 PRELP PREX1 PRKCZ PRKX PRNP PROCR PRRX1 PRSS23 PSMD9 PTGIR PTGIS PTMS PTPMT1 PTPRM PXDN PYGM QPCTL RAB11A RAB11FIP5 RAB12 RAB31 RAB7B RAC3 RAI2 RALB RAMP2 RAP2B RAPGEF5 RARG RASGRP3 RASL11B RASL12 RBM3 RBMS2 RCAN2 RCC1L RCN3 RELL1 RERG RFLNA RGS11 RGS12 RGS5 RHOJ RIMKLB RIN2 RIPOR1 RITA1 RNF145 ROBO4 ROCK1 RPA3 RPP25L RPUSD2 RTL6 RUNX1 RUSC2 RUVBL2 S1PR1 SACK1E SASH1 SCAF11 SCARA5 SCARF1 SCARF2 SCNN1B SDC4 SDHAF3 SDR39U1 SELENOO SEM1 SEMA6B SERINC1 SETX SFRP2 SFRP4 SFTA2 SFXN5 SGCA SH2B2 SH2B3 SH2D3C SH3GLB1 SH3PXD2A SH3PXD2B SHISA3 SLC24A3 SLC25A38 SLC28A3 SLC35B4 SLC35H1 SLC66A3 SLCO3A1 SLIT2 SLIT3 SMAD7 SMARCA5 SMDT1 SMIM10L1 SMOC2 SMTN SMUG1 SNAI1 SNTB2 SNX3 SNX6 SNX9 SOD3 SOX17 SOX18 SOX21 SPARC SPDYE12 SPEG SPON1 SPRY1 SPTBN1 SPTLC2 SPX SRPX2 SS18L1 SS18L2 SSBP1 SSC5D SSH1 SSPN STING1 STK38L STMP1 STOM STX7 SULF1 SUSD5 SUSD6 SWAP70 SWI5 SYDE1 SYNPO SYNPO2 SYT11 TAF6L TAGLN TAMALIN TANC1 TBC1D1 TBX2 TC2N TCEA3 TCF4 TCN2 TES TEX264 TF TGFB1I1 TGFB3 TGFBR2 THAP3 THAP7 THBS1 THBS2 THY1 TIE1 TIMM8A TIMP2 TIMP3 TINAGL1 TLN1 TM4SF18 TM9SF3 TMEM119 TMEM120B TMEM132C TMEM204 TMEM222 TMEM223 TMEM234 TMEM51 TMEM87A TMEM9B TMUB2 TNFAIP6 TNFRSF21 TNFSF12 TNKS2 TNS1 TOE1 TOR4A TPM2 TPM4 TPRA1 TRIP11 TRIP12 TSLIG1 TSPAN18 TUBA1A TUBB6 TWIST1 TWSG1 TXNIP TYW3 TZMP1 UACA UCN UNC5B UQCC1 UQCC3 USHBP1 VASH1 VCAN VCL VEGFC VGLL1 VGLL4 VIM VMA12 VNN1 WBP1 WDR24 WNT2B WWTR1 ZBTB1 ZBTB4 ZBTB47 ZCCHC17 ZDHHC1 ZEB1 ZEB2 ZNF212 ZNF395 ZNF747 ZNF837 ZNHIT1 ZNHIT3 ZSCAN21
Column: 12935_2021_2049_MOESM1_ESM.xlsx-S3-Table_S3_The_genes_and_corresponding_modules_after_WGCNA
Caption: clinical data of HCC patients from TCGA-LIHC and ICGC-LIRI-JP were recorded in Additional file **1**  Additional file 1. Supplementary Table S1: Clinical Characteristics of the HCC patients in TCGA and ICGC.Supplementary Table S2: TMB value of 365 HCC patients. Supplementary Table S3: The genes and corresponding modules after WGCNA. Supplementary Table S4: differentially expressed genes (DEGs) between low- and high-TMB groups. Supplementary Table S5: The Functional Annotation analysis of hub genes. Supplementary Table S6: The results of correlation of risk score with immune infiltrating cell

Genes (284): A4GNT ABR ADAM28 ADAMDEC1 ADAMTS15 ADRA2A AEBP1 AHNAK2 AIF1L AK8 ALDH1A3 ALDH3A1 ALKAL2 ANGPTL1 ANK3 ANOS1 ANTXR1 ANXA3 AQP1 ASB4 ASPN B3GNT7 B4GALNT4 BACE2 BASP1 BICC1 BICDL2 C1QTNF1 C6orf132 C7 CAMK1G CAPN13 CCDC74A CCDC80 CCL19 CCL2 CCL21 CCL22 CCN5 CDC42BPG CDCP1 CDH11 CFAP144 CFAP221 CFTR CHGA CHST4 CHST8 CKMT2 CLDN10 CLDN6 CLIC6 CLSTN2 COL10A1 COL14A1 COL1A1 COLEC10 COMP COX7A1 CRHBP CRISPLD2 CRTAC1 CSAG1 CSAG2 CSAG3 CSGALNACT1 CTAG2 CTBP2 CTSK CXCL12 CXCL6 CYP1A1 CYS1 DCAF4L2 DCDC2 DCN DIO3 DLK2 EDAR EFEMP1 EGR2 EGR3 ENDOD1 EPB41L4A EPCAM EPHA3 EPS8L1 ESRP1 EVA1C FA2H FABP7 FAM163B FAM167A FAP FBLN2 FCN3 FGF1 FMOD FNDC1 FOXC2 FXYD2 GABRA3 GABRP GALNT12 GAS1 GDF2 GEM GGT5 GJB3 GLI2 GPBAR1 GPNMB GPR27 GPRC5A GSTM5 GSTP1 HAND2 HBE1 HOPX HOXB13 HS3ST1 HSPB2 HTRA3 HUNK IAPP ID4 IGFBP5 IGFBP6 IGFN1 IL6 IL7R INMT INS-IGF2 IRAG1 IRF4 ISLR ITGB8 ITIH5 KAZN KCNE4 KCNJ16 KCNK5 KRT19 KRT5 KRT7 KRT81 KRTCAP3 LAMA2 LAMC2 LDHB LEFTY1 LOC102724971 LTB LTBP2 LUM LXN LYPD2 MAGEA1 MAGEA12 MAGEA3 MAGEA6 MAGEB17 MAGEC1 MAGEC2 MARCO MITF MMP7 MSMB MST1R MT1M MUC6 MYL9 MYO10 MYOF NKAIN2 NPBWR1 NTRK2 OGN OLFM1 OMD OMG OVOL1 OXTR PADI2 PAGE1 PAGE2B PAGE4 PDE5A PDGFD PIWIL4 PKHD1 PLA2G2D PLAAT2 PLAC8 PLAC9 PLN PLXNB3 PMEPA1 PNCK PODN POSTN PPBP PRELP PRICKLE1 PROK1 PROM1 PROM2 PRR15L PRSS16 PRSS22 PRSS8 PTCH2 PTGIS PTGS2 PTHLH PTPN13 RAB25 RAB36 RGS4 RHOV RIPOR3 SCARA5 SCD5 SCTR SDCBP2 SEC14L6 SEL1L3 SEMA3C SFRP4 SFRP5 SFTA2 SGCA SH3YL1 SHISA3 SIGLEC8 SLC16A14 SLC24A3 SLC25A36 SLC28A3 SLC30A3 SLC34A2 SLC4A3 SLC5A1 SLCO4A1 SMPD3 SNAP25 SOD3 SPIB SPINT1 SPINT2 SPNS2 SPON1 SRARP SSC5D STEAP4 SULF1 SVEP1 SYT8 SYT9 TACSTD2 TFPI2 TGFA THBS2 TMC4 TMEM130 TMEM255A TMEM72 TMPRSS13 TMPRSS15 TNF TNFAIP6 TNFSF15 TNXB TRAT1 TRIM54 TRPV4 TSPAN15 TUBA3C UNC13D VCAN VEPH1 WDR86 WNK2 WNT7B
Column: 12935_2021_2049_MOESM1_ESM.xlsx-S4-Table_S4_differentially_expressed_genes_DEGs_between_low-_and_high-_TMB_groups

Paper: PMC8254981
